Source: Rummagene, which extracts columns of genes from supplementary tables. Genes are given as human symbols even where the study used another organism, and not in the table's order.

Genes (298): AARS2, ABCA3, ABCB1, ABL1, ACE, ADAMTS19, ADIPOQ, AFP, AGT, AGTR1, AKT1, ALB, ALPL, AMH, AMHR2, ANGPT2, APC, APOA1, APOB, APOE, AR, ATM, BARD1, BAX, BCL2, BLM, BMP15, BMP2, BMP4, BMP6, BMPR2, BNC1, BRAF, BRCA1, BRCA2, BRD2, BRDT, BRIP1, BUB1B, C11orf65, C14orf39, CASP3, CASP8, CAV1, CCL2, CDH1, CDKN1A, CDKN1B, CDKN2A, CEP290, CFTR, CGA, CHEK2, CLPB, CLPP, COL2A1, COL4A5, CRP, CSF3, CTNNA1, CTNNB1, CXCL8, CYP11A1, CYP17A1, CYP19A1, CYP21A2, CYP2C19, DAZL, DES, DIAPH2, DICER1, DKC1, DNAH1, DPH1, DROSHA, DSP, DSTYK, EDN1, EGF, EGFR, EIF2B2, EIF2B4, EIF4ENIF1, ELN, ENG, EP300, EPO, ERBB2, ERCC1, ERCC2, ERCC4, ERCC6, ESR1, ESR2, F2, FANCA, FANCC, FANCD2, FANCF, FANCM, FAS, FASLG, FBN1, FGF2, FGFR1, FGFR2, FGFR3, FIGLA, FLT1, FMR1, FN1, FOXL2, FSHR, GALT, GATA4, GDF9, GGPS1, GH1, GJA1, GNAS, GNRH1, GNRHR, HFM1, HGF, HIF1A, HNF1B, HRAS, HSD17B4, HSF2BP, IFNG, IGF1, IGF1R, IGF2, IGFBP1, IGFBP3, IL10, IL18, IL1A, IL1B, IL2, IL4, IL6, INHA, INS, INSL6, INSR, ITGB3, JAG1, JAK2, JUN, KDR, KIT, KITLG, KRAS, LARS2, LCN2, LEP, LHCGR, LMNA, MAP2K1, MAP3K1, MAPK1, MCM8, MCM9, MDM2, MLH1, MMP1, MMP2, MMP3, MMP8, MMP9, MRE11, MRPS22, MSH2, MSH3, MSH4, MSH5, MSH6, MT-CYB, MTHFR, MTOR, MUC1, MUC16, MUTYH, MYC, MYH6, MYH7, NANOS3, NBAS, NBN, NF1, NFE2L2, NFKB1, NOBOX, NOD2, NOG, NOS3, NPPA, NPPB, NR0B1, NR5A1, NTRK1, NUP107, PALB2, PARP1, PDGFRB, PEX6, PGBD3, PGR, PIK3CA, PMM2, PMS2, POF1B, POLG, POLG2, POLR1C, POLR3H, POMC, POU5F1, PPARG, PREPL, PRKN, PRL, PSMC3IP, PTCH1, PTEN, PTGS2, PTH1R, PTPN11, RAD50, RAD51, RAD51C, RAD51D, RAD54L, RAF1, RB1, RECQL4, REN, RET, RRAS2, RTEL1, RYR1, SARS2, SCN5A, SERPINE1, SERPINH1, SFTPB, SGO2, SHBG, SIRT1, SMAD4, SMAD6, SMARCA4, SOD1, SOHLH1, SOHLH2, SOX3, SOX9, SPATA16, SPIDR, SPP1, SRD5A2, SRY, STAG3, STAR, STAT3, STK11, SYCE1, TERT, TG, TGFB1, TGFB3, TGFBR1, TGFBR2, THBD, THBS1, TIMP1, TLR4, TNF, TNFSF11, TNNI3, TNNT2, TP53, TP63, TTN, TWIST1, TWNK, TYMS, VDR, VEGFA, WDR19, WNT4, WRN, WT1, XPNPEP2, XRCC2, ZMPSTE24, ZSWIM7
Column: 41598_2024_83484_MOESM1_ESM.xlsx-Sheet1-Supplement_2_The_316_POI-related_human_genes

Genes (334): ABCG2, ABO, ACADM, ACAT1, ACP3, ADAM17, ADH1B, ADH1C, ADH5, ADK, ADORA1, ADORA3, ADRA2A, ADRA2C, AHCY, AKR1B1, AKR1C1, AKR1C2, AKR1C3, AKT1, ALB, ALDH2, ALDOA, ALOX15, AMD1, AMY1A, AMY2A, ANG, ANXA5, APOA2, APRT, AR, ARF1, ARG2, ARHGAP1, ATOX1, AZGP1, B3GAT1, BACE1, BAG1, BCAT2, BCHE, BCL2, BCL2A1, BHMT, BIRC7, BLVRB, BMP2, BMP7, BRAF, BST1, C1R, C1S, C8G, CA1, CA12, CA13, CA14, CA2, CA4, CA5A, CA6, CA7, CA9, CACNA1B, CANT1, CASP3, CASP7, CAT, CBR1, CCL5, CCNA2, CCNT1, CD1A, CD209, CDA, CDC25B, CDC42, CDK2, CDK5R1, CDK6, CDK7, CES1, CFB, CFD, CHEK1, CHIT1, CLK1, CMA1, CRABP2, CRAT, CSK, CSNK1G2, CSNK2A1, CTNNA1, CTSB, CTSD, CTSF, CTSK, CTSS, CTSV, CYP1A2, CYP2C9, DAPK1, DCK, DDX6, DHFR, DHODH, DNMT1, DPEP1, DPP4, DTYMK, DUSP6, DYRK1A, EGFR, ELANE, EPHA2, EPHB4, EPHX2, ERBB2, ESR1, ESR2, ESRRG, F10, F11, F2, F7, FABP3, FABP4, FABP5, FABP6, FAP, FDFT1, FDPS, FECH, FGFR1, FGFR2, FHIT, FKBP1A, FNTA, GALE, GALK1, GALR3, GART, GBA1, GC, GMPR, GNPDA1, GP1BA, GPI, GSK3B, GSTA1, GSTA3, GSTP1, HAGH, HCK, HDAC8, HEXB, HINT1, HK1, HMGCR, HMOX1, HPRT1, HSD11B1, HSD17B1, HSP90AA1, HSPA1A, HSPA8, HTR1B, HTR1E, HTR2C, ICAM2, IGF1, IGF1R, IL2, IMPA1, IMPDH1, IMPDH2, INSR, ISG20, ITK, JAK2, JAK3, KDR, KIF11, KIT, KYAT1, LCK, LDHB, LGALS2, LGALS3, LGALS7, LYZ, MAN1B1, MAOB, MAPK10, MAPK14, MAPK8, MAPKAPK2, MDM2, ME2, MET, METAP2, MIF, MMP1, MMP12, MMP13, MMP16, MMP2, MMP3, MMP7, MMP8, MMP9, MTAP, MTHFD1, NCS1, NMNAT1, NOS2, NOS3, NPR3, NQO1, NQO2, NR1H2, NR2F2, NR3C2, NT5M, NUDT9, OAT, OPRD1, OTC, PADI4, PAH, PAK6, PAPSS1, PARP1, PCK1, PDE3B, PDE4B, PDE4D, PDE5A, PDK2, PDPK1, PGF, PGR, PIK3CG, PIM1, PLA2G10, PLA2G2A, PLAU, PLK1, PNMT, PNP, PNPO, PPARA, PPARG, PPIA, PPP5C, PRKACA, PRKCB, PRKCD, PRKCE, PRKCG, PRKCH, PRKCQ, PTGS1, PTPN1, PTPN11, PTPN2, PYGL, RAB11A, RAB5A, RAC2, RAF1, REG1A, REN, RHEB, RHOA, RNASE3, RNASE4, RTN4R, RXRA, S100A9, S1PR2, S1PR5, SDS, SEC14L2, SELP, SERPINA1, SETD7, SHBG, SHMT1, SLC5A1, SLC5A2, SOD2, SORD, SRC, SRD5A1, SRM, ST14, STS, SULT2A1, SULT2B1, SYK, TDP1, TGFBR1, TGFBR2, TGM2, TGM3, THRA, THRB, TK1, TLR9, TMIGD3, TNK2, TOP1, TPH1, TPI1, TRAPPC3, TREM1, TTPA, TTR, TUBA1A, TUBA1B, TUBB2B, TYMP, TYMS, TYR, UCK2, UMPS, WAS, XDH, XIAP, YARS1, ZAP70
Column: 41598_2024_83484_MOESM2_ESM.xlsx-Sheet1-Supplement_1_The_summary_of_putative_targets_of_secoisolariciresinol-diglycoside_SDG

Genes (592): AARS2, ABCA3, ABCB1, ABCG2, ABL1, ABO, ACADM, ACAT1, ACE, ACP3, ADAM17, ADAMTS19, ADH1B, ADH1C, ADH5, ADIPOQ, ADK, ADORA1, ADORA3, ADRA2A, ADRA2C, AFP, AGT, AGTR1, AHCY, AKR1C1, AKR1C2, AKR1C3, AKT1, ALB, ALDH2, ALDOA, ALOX15, ALPL, AMD1, AMH, AMHR2, AMY1A, AMY2A, ANG, ANGPT2, ANXA5, APC, APOA1, APOA2, APOB, APOE, APRT, AR, ARF1, ARG2, ARHGAP1, ATM, ATOX1, AZGP1, B3GAT1, BACE1, BAG1, BARD1, BAX, BCAT2, BCHE, BCL2, BCL2A1, BHMT, BIRC7, BLM, BLVRB, BMP15, BMP2, BMP4, BMP6, BMP7, BMPR2, BNC1, BRAF, BRCA1, BRCA2, BRD2, BRDT, BRIP1, BST1, BUB1B, C11orf65, C14orf39, C1R, C1S, C8G, CA1, CA12, CA13, CA14, CA2, CA4, CA5A, CA6, CA7, CA9, CACNA1B, CANT1, CASP3, CASP7, CASP8, CAT, CAV1, CBR1, CCL2, CCL5, CCNA2, CCNT1, CD1A, CD209, CDA, CDC25B, CDC42, CDH1, CDK2, CDK5R1, CDK6, CDK7, CDKN1A, CDKN1B, CDKN2A, CEP290, CES1, CFB, CFD, CFTR, CGA, CHEK1, CHEK2, CHIT1, CLK1, CLPB, CLPP, CMA1, COL2A1, COL4A5, CRABP2, CRAT, CRP, CSF3, CSK, CSNK1G2, CSNK2A1, CTNNA1, CTNNB1, CTSB, CTSD, CTSF, CTSK, CTSS, CTSV, CXCL8, CYP11A1, CYP17A1, CYP19A1, CYP1A2, CYP21A2, CYP2C19, CYP2C9, DAPK1, DAZL, DCK, DDX6, DES, DHFR, DHODH, DIAPH2, DICER1, DKC1, DNAH1, DNMT1, DPEP1, DPH1, DPP4, DROSHA, DSP, DSTYK, DTYMK, DUSP6, DYRK1A, EDN1, EGF, EGFR, EIF2B2, EIF2B4, EIF4ENIF1, ELANE, ELN, ENG, EP300, EPHA2, EPHB4, EPHX2, EPO, ERBB2, ERCC1, ERCC2, ERCC4, ERCC6, ESR1, ESR2, ESRRG, F10, F11, F2, F7, FABP3, FABP4, FABP5, FABP6, FANCA, FANCC, FANCD2, FANCF, FANCM, FAP, FAS, FASLG, FBN1, FDFT1, FDPS, FECH, FGF2, FGFR1, FGFR2, FGFR3, FHIT, FIGLA, FKBP1A, FLT1, FMR1, FN1, FNTA, FOXL2, FSHR, GALE, GALK1, GALR3, GALT, GART, GATA4, GBA1, GC, GDF9, GGPS1, GH1, GJA1, GMPR, GNAS, GNPDA1, GNRH1, GNRHR, GP1BA, GPI, GSK3B, GSTA1, GSTA3, GSTP1, HAGH, HCK, HDAC8, HEXB, HFM1, HGF, HIF1A, HINT1, HK1, HMGCR, HMOX1, HNF1B, HPRT1, HRAS, HSD11B1, HSD17B1, HSD17B4, HSF2BP, HSP90AA1, HSPA1A, HSPA8, HTR1B, HTR1E, HTR2C, ICAM2, IFNG, IGF1, IGF1R, IGF2, IGFBP1, IGFBP3, IL10, IL18, IL1A, IL1B, IL2, IL4, IL6, IMPA1, IMPDH1, IMPDH2, INHA, INS, INSL6, INSR, ISG20, ITGB3, ITK, JAG1, JAK2, JAK3, JUN, KDR, KIF11, KIT, KITLG, KRAS, KYAT1, LARS2, LCK, LCN2, LDHB, LEP, LGALS2, LGALS3, LGALS7, LHCGR, LMNA, LYZ, MAN1B1, MAOB, MAP2K1, MAP3K1, MAPK1, MAPK10, MAPK14, MAPK8, MAPKAPK2, MCM8, MCM9, MDM2, ME2, MET, METAP2, MIF, MLH1, MMP1, MMP12, MMP13, MMP16, MMP2, MMP3, MMP7, MMP8, MMP9, MRE11, MRPS22, MSH2, MSH3, MSH4, MSH5, MSH6, MT-CYB, MTAP, MTHFD1, MTHFR, MTOR, MUC1, MUC16, MUTYH, MYC, MYH6, MYH7, NANOS3, NBAS, NBN, NCS1, NF1, NFE2L2, NFKB1, NMNAT1, NOBOX, NOD2, NOG, NOS2, NOS3, NPPA, NPPB, NPR3, NQO1, NQO2, NR0B1, NR1H2, NR2F2, NR3C2, NR5A1, NT5M, NTRK1, NUDT9, NUP107, OAT, OPRD1, OTC, PADI4, PAH, PAK6, PALB2, PAPSS1, PARP1, PCK1, PDE3B, PDE4B, PDE4D, PDE5A, PDGFRB, PDK2, PDPK1, PEX6, PGBD3, PGF, PGR, PIK3CA, PIK3CG, PIM1, PLA2G10, PLA2G2A, PLAU, PLK1, PMM2, PMS2, PNMT, PNP, PNPO, POF1B, POLG, POLG2, POLR1C, POLR3H, POMC, POU5F1, PPARA, PPARG, PPIA, PPP5C, PREPL, PRKACA, PRKCB, PRKCD, PRKCE, PRKCG, PRKCH, PRKCQ, PRKN, PRL, PSMC3IP, PTCH1, PTEN, PTGS1, PTGS2, PTH1R, PTPN1, PTPN11, PTPN2, PYGL, RAB11A, RAB5A, RAC2, RAD50, RAD51, RAD51C, RAD51D, RAD54L, RAF1, RB1, RECQL4, REG1A, REN, RET, RHEB, RHOA, RNASE3, RNASE4, RRAS2, RTEL1, RTN4R, RXRA, RYR1, S100A9, S1PR2, S1PR5, SARS2, SCN5A, SDS, SEC14L2, SELP, SERPINA1, SERPINE1, SERPINH1, SETD7, SFTPB, SGO2, SHBG, SHMT1, SIRT1, SLC5A1, SLC5A2, SMAD4, SMAD6, SMARCA4, SOD1, SOD2, SOHLH1, SOHLH2, SORD, SOX3, SOX9, SPATA16, SPIDR, SPP1, SRC, SRD5A1, SRD5A2, SRM, SRY, ST14, STAG3, STAR, STAT3, STK11, STS, SULT2A1, SULT2B1, SYCE1, SYK, TDP1, TERT, TG, TGFB1, TGFB3, TGFBR1, TGFBR2, TGM2, TGM3, THBD, THBS1, THRA, THRB, TIMP1, TK1, TLR4, TLR9, TMIGD3, TNF, TNFSF11, TNK2, TNNI3, TNNT2, TOP1, TP53, TP63, TPH1, TPI1, TRAPPC3, TREM1, TTN, TTPA, TTR, TUBA1A, TUBA1B, TUBB2B, TWIST1, TWNK, TYMP, TYMS, TYR, UCK2, UMPS, VDR, VEGFA, WAS, WDR19, WNT4, WRN, WT1, XDH, XIAP, XPNPEP2, XRCC2, YARS1, ZAP70, ZMPSTE24, ZSWIM7
Column: 41598_2024_83484_MOESM3_ESM.xlsx-Sheet1-Unnamed_2

Paper: PMC11717958
